Paper: PMC7186401
Source: Rummagene, which extracts columns of genes from supplementary tables. Genes are given as human symbols even where the study used another organism, and not in the table's order.

Column: fimmu-11-00612.nxml--Gene
Caption: dehydrogenase (GAPDH) used as an internal control. Primers used for qRT-PCR are provided in **Table 1**  Primers for qRT-PCRIFN-γCXCL9CXCL10TNF-αIL-2IL-6TGF-βα-SMAMMP-9GAPDH
Genes (6): MMP9, CXCL9, CXCL10, GAPDH, IL2, IL6
